Paper: PMC7187524
Source: Rummagene, which extracts columns of genes from supplementary tables. Genes are given as human symbols even where the study used another organism, and not in the table's order.

Column: 13059_2020_2017_MOESM6_ESM.xlsx-Sheet1-GeneID
Caption: top 10 at sufficiently long lengths (Additional file 1 and Additional files 4, 5, **6**)  Additional file 6: Table S5. Simulation results for 27 repeat expansions with long motifs
Genes (26): TOP3A ENPP1 EFEMP2 TECR DYSF ATP2B2 OTOF GRIK2 MCPH1 CLCN7 VPS13D ADCY1 ATP6V0A4 LINGO1 ST14 TNFSF11 SPG11 PHKB PCDH15 GRXCR1 CAMK2A PITX3 KIF14 MAN1B1 SYT14 TECPR2

Column: 13059_2020_2017_MOESM7_ESM.xlsx-Sheet1-GeneID
Caption: 10 at sufficiently long lengths (Additional file 1 and Additional files 4, 5, 6, **7**)  Additional file 7: Table S6. Simulation results for expression-linked repeat expansions with short motifs
Genes (12): RFT1 BSCL2 PAH ARL3 MDM2 CD151 SLC1A4 TUBB4B GLE1 CEP135 SMPD1 ALOX5

Column: 13059_2020_2017_MOESM4_ESM.xlsx-Sheet1-GeneID
Caption: in the top 10 at sufficiently long lengths (Additional file 1 and Additional files **4**)  Additional file 4: Table S3. Simulation results for 13 small pathogenic repeat expansions
Genes (13): ATN1 HTT ARX AR TCF4 PPP2R2B DMPK ATXN1 COMP JPH3 CACNA1A ATXN7 ATXN2

Column: 13059_2020_2017_MOESM5_ESM.xlsx-Sheet1-GeneID
Caption: to catalog-based methods on expansions exceeding the read length, we simulated expansions of the 3**5**  Additional file 5: Table S4. Simulation results for 22 large pathogenic repeat expansions
Genes (20): LRP12 ZNF713 C9orf72 ATXN8 TMEM185A CNBP XYLT1 ATXN10 AFF2 FMR1 CSTB CBL NOP56 FRA10AC1 DIP2B TOP6BL GLS FXN AFF3 ATXN3

Column: 13059_2020_2017_MOESM8_ESM.xlsx-Sheet1-GeneID
Caption: both of the expanded repeats in each locus (Additional file 1 and Additional file **8**)  Additional file 8: Table S7. Simulation results for nine complex pathogenic repeat expansions
Genes (9): BEAN1 MARCHF6 RAPGEF2 DAB1 SAMD12 STARD7 YEATS2 RFC1 TNRC6A

Column: 13059_2020_2017_MOESM3_ESM.xlsx-Sheet1-Long_Motifs
Caption: Additional file 3: Table S2. Repeats with long motifs and expression-linked repeats which were used for simulation
Genes (38): GRXCR1 GLE1 CAMK2A ALOX5 MCPH1 CLCN7 CD151 OTOF PHKB MDM2 PAH LINGO1 DYSF MAN1B1 ATP6V0A4 ATP2B2 ST14 TNFSF11 KIF14 BSCL2 GRIK2 TUBB4B VPS13D ARL3 SYT14 RFT1 TOP3A SPG11 SMPD1 ENPP1 PITX3 CEP135 PCDH15 ADCY1 TECR TECPR2 SLC1A4 EFEMP2

Column: 13059_2020_2017_MOESM2_ESM.xlsx-Sheet2-Small_Insertions_Insertions_150_bp_at_pathogenic_lower_bound
Caption: To evaluate the limitations of catalog-based approaches [**2**]  Additional file 2: Table S1. Definitions of repeat expansions
Genes (51): CBL FMR1 CSTB RUNX2 STARD7 RFC1 FOXL2 SOX3 DIP2B ARX TBP TMEM185A COMP LRP12 BEAN1 ZNF713 ATN1 FRA10AC1 CNBP ATXN3 AFF2 GLS PPP2R2B AFF3 DMPK C9orf72 XYLT1 ATXN10 TCF4 YEATS2 TOP6BL DAB1 TNRC6A RAPGEF2 CACNA1A HOXD13 HOXA13 SAMD12 AR FXN PABPN1 ATXN1 MARCHF6 ATXN8 PHOX2B JPH3 ATXN2 ATXN7 ZIC2 NOP56 HTT
